Paper: PMC10286858
Source: Rummagene, which extracts columns of genes from supplementary tables. Genes are given as human symbols even where the study used another organism, and not in the table's order.

Column: v1.xml-Table_6-Gene
Genes (5): SIPA1L2 ADCY8 DPP6 TRMT9B KAT2B
